Gene lists read by software from the paper's tables and supplementary files (Rummagene). Names were converted to human gene symbols, whatever the organism studied; row order is not kept.

Genes (743): MAP3K7, RAPGEF1, TDG, WNT5B, EPHA5, VAMP2, AKT3, RPS6KA1, DPP8, CIDEC, STXBP1, SNX6, GAD2, PIK3CG, ADIPOR1, TLN2, ABL2, MAP3K1, PLIN4, CYB5R4, EIF4B, CDH26, TCF20, CDKN1B, MAP2K1, SH2D4B, KCNH1, PIK3R3, KLF12, FLOT2, MAP3K11, TRIP10, SCN1B, E2F2, MAP3K3, CACNA1C, LEMD3, ATP5MK, TAP1, TRPV1, CYP2A6, P4HB, IL1B, RFX6, KCNH8, IMPG1, PASK, PIM3, KIF5B, KCNJ12, KCNB1, GJD2, KCNMA1, TRPV3, HMGN3, MAP2K5, CDK5, FFAR1, PC, COMT, PDP1, ITPR1, YWHAE, MIIP, PDPK1, SLC18A2, PAPPA2, MCU, IGFL1, FFAR4, APLP2, IGFBP5, CLCN3, MTOR, NISCH, MAP2K6, LGR4, COBLL1, TENM2, MAPK7, MAPK4, ITGA9, BCAR1, IGF2BP3, CLTRN, REG1A, EIF4EBP1, CAMK2D, MICU1, REG3A, DCHS1, SEC11C, NCLN, MAFA, PIK3R2, IGFL2, RXFP1, RPH3AL, SLC2A4, PRKACB, ACOX1, AGPAT2, UBC, NFATC2, PRKAA2, FASN, FOXM1, MAPK3, CPNE3, PTEN, SOS2, ILDR2, PPP3CA, NOTCH4, DUSP8, LDHC, MAPK8, MAPK1, PCK2, SLC16A1, BLK, TRPC1, PPFIA2, HADH, BEAN1, HTR4, ECPAS, RAB11FIP2, ISL1, SORBS1, GNB2, DGKB, TCF4, AKAP5, IGFBP4, HRAS, CYP46A1, TSC2, RHEB, PIK3CA, SLC2A1, RBM43, GHRL, MAP3K9, MYO5A, HBG1, KCNJ15, MYBL2, INSIG1, TIMCC, SLC29A3, PRKAR1A, DYRK2, HNF4A, GPD2, RXFP3, DENND4B, C1R, CCN1, HLA-DRB5, SERP1, MIDN, CALM3, CBLB, KCNJ4, ELK1, ANXA1, KCNG3, MAP4K1, PDE8B, RACK1, EFNA5, TRPM4, CSMD1, KCNA7, PRKCE, AGMO, SHC2, DGKD, DRD2, KCNG2, LIPE, EIF4EBP2, SOCS1, MC4R, EIF4E1B, NCOA4, LNPEP, IL25, C8orf44-SGK3, NNT, CRIM1, PDK4, IFNG, KCNH7, SOX4, SNED1, HNF1B, TMEM219, MAP2K3, IGFBP2, EDEM2, CYTH3, GIP, CTSB, IKBKB, PROX1, TRPV2, PIK3C2A, NOS2, SEL1L, GIPR, MAPK9, CNGB3, TSC1, SHC3, KALRN, STX1A, KIRREL2, APLN, GAB1, GSK3B, FLOT1, TRPM3, C2CD5, RPS6KA6, RPS15, ANGPT1, MAP3K10, REPIN1, PDX1, PLA2G3, OPRL1, EEF2K, MEN1, TLE3, APPL1, PRRC2A, SEZ6L2, GRB2, SCYL1, HHEX, CCN5, SYT9, MYORG, COL21A1, KCNH4, NEUROD1, KCNK13, EIF4E2, SNX19, ATP11C, HSPD1, DOC2B, GAL, IL10RA, MADD, SLC2A2, KCNA5, UCN3, FABP2, SFRP1, RFX3, RAC1, INPP4A, IRS2, RET, KCND3, RYR2, MYO1C, PIK3C3, RTN2, STXBP5L, ARHGAP33, FKBP1B, MTNR1B, AKT1, EHD1, BAIAP2L1, EPDR1, DOK3, FADS1, SESN3, ATP6V0D2, C1QTNF7, SH2B2, PRKCH, ROBO2, ADRA2A, AKT2, DENND4A, PIK3CD, RAP1A, CPLX1, PTPN11, CYFIP1, INSIG2, KCNA2, IGFBPL1, KCNG4, PLA2G4C, SNX15, LTK, ACVR2A, ACACB, STC2, EGR1, INS-IGF2, PTPRD, PTCHD3, ATP1A2, PRKCI, CPLX3, CNTN4, CPT1C, PRKAR2B, GLIS3, MYRIP, MUC2, SLC37A3, SYCN, UNC13B, ACVR1C, OXCT1, SCN9A, MAPK8IP1, STXBP2, PFKM, FAM3B, ADCY5, CCN2, LDHB, SLC27A4, PRKAR1B, GPD1, EP300, PDXK, IGF2R, GYS2, SSTR5, ATP6V1E2, INSM2, CSF1, TGM2, MAP2K2, AOC3, INSL5, GCKR, IRS4, PEA15, ALK, TRPV5, MAP4K5, IDE, TNKS2, SNAP25, FAIM2, SCN8A, UGDH, RHOJ, KCNJ16, MAP3K4, GYS1, SGK2, CADM1, IGF1R, MAPK13, PRKCZ, PAX4, S100A6, ENSA, NPAS2, SIRT4, PDE4C, FANCA, CACNA1H, ACTN4, ZNF551, CTNNBIP1, IGFBP3, KCNN2, WDTC1, CRK, CACNA1E, HCN4, CCDC80, LRP5, KCNG1, TIMM23B, SYT3, PLXNA2, HTRA4, SH2B3, FOXA3, PRKCB, NDUFC2, RAB3IP, CPE, FHIT, SMAD2, RPS6KA5, IGFALS, KCNB2, ENPP1, HLA-DRB1, DPP4, CTLA4, IQGAP1, INPP5B, RAB4A, PRKDC, PROM1, TRPM2, RYR3, SLC25A16, ANGPTL4, ARHGAP22, SUMO4, WNK4, CASR, RXFP2, PCSK4, PKN1, CDKAL1, GCG, KCNH2, TRPC4, ITPR3, PCSK1, CACNA1D, KCND1, ACLY, PHETA1, CAMK2G, PABPC1, TFAP2B, RAPGEF3, SNAP23, ITGAE, MUC4, HNF1A, SOCS7, LAMA3, KCNE3, MDH2, GSK3A, GHSR, CREB5, NKX6-1, GRB10, EIF2B3, IGF2BP2, YWHAZ, INS, IGFBP6, ACVR2B, PPP3CB, BMP8A, ESM1, GRB14, RAP1B, KCNJ6, RBP4, KAZALD1, SRF, G6PC2, ABCG4, CMTM4, REST, PSMD9, GPR119, CHRM3, MAPK6, OGA, SLC9B1, RRAD, MAP4K4, GNAS, PFKFB2, SCN3B, KCNN3, ULK4, HTR3A, INSL3, KCNAB2, DOK5, MAP2K4, ZNF106, HTT, IGFL3, IAPP, AQP12B, DRC4, PCIF1, IL2RA, GABBR1, TRPC6, GCK, CCDC3, GIGYF1, GDF2, PFKL, CRTC3, FOS, HSD11B1, GLRX, SYT7, STX4, SNX4, SIRT2, CPT1A, CARTPT, PER2, MAP3K13, RAC2, UQCC2, CAB39L, KCNJ3, SLC8B1, TSHZ1, PALD1, SYT8, MAP4K3, UCP3, SPCS1, TNF, LPIN2, IGF2, MFF, ITPR2, SOCS2, CD38, ARF6, RPS6KA3, KCTD16, CAD, RLN1, IGF2BP1, KCNC2, SH3PXD2A, PRKACG, CCN4, SFN, TRIB3, KRT18, RLN2, HTRA1, SOCS3, RPS6KA4, CNR1, IL6R, DOK1, CBLC, MAPK12, SLC30A8, PRKCA, BSCL2, MMP26, PIK3C2G, SEC11A, GLP1R, INSM1, SGK3, MRPS18A, IGF1, INSR, BAIAP2, MAPK11, SOS1, NAALADL2, MARCKS, C2CD2L, PPP1R12B, SULF1, KCNE4, WFS1, MZB1, MINK1, ARF1, PDE3B, EIF4G1, PHF2, FAM3D, PTPRN2, DOK4, KCNH6, MAP3K8, RPTOR, KCNJ11, HIF1A, LDHA, ISL2, TBC1D4, SHLD2, TRH, MAP3K14, INPPL1, FOXO3, IFIH1, PHLDA1, TGFBR3, GPR141, RPS6KB2, EIF4E, ADRA2C, MAPK14, INHBB, GCGR, CACNA1I, CBL, CACNA2D2, SLC25A4, ICA1, KCNA3, HK2, FSTL4, MSMB, ROCK2, PHLPP1, MAP2K7, SYT5, IDH2, PPP1R3A, SGK1, LEP, TCF7L2, RIMS1, NR0B2, INHBA, KCTD14, KCND2, IGFL4, MTCL2, PIAS1, KCNQ1, CCKAR, TRPM5, CACNA1A, GAD1, MAP3K5, PIK3CB, SLC25A6, DGAT1, KLF7, GPRC5B, LMX1A, SLC15A4, SPCS2, TAP2, KIF3A, JAK2, NNAT, PRKAA1, MAP3K2, KCNAB1, PTPRN, EHD2, DENND4C, C2CD4B, CAP1, ME1, RLN3, STXBP3, PRKAR2A, VGF, RAB3A, ABCC8, PRKACA, ASPSCR1, PTPRF, RAF1, C1QTNF12, FETUB, PIK3R4, CCN6, INSRR, PIK3R1, CAVIN1, KCNS3, RPS6KB1, TNK1, XBP1, ABCA3, HK3, ME2, HK1, SEMA6D, MAP3K6, FOXA2, PCK1, MAP4K2, TLL1, FABP6, KCNA10, KCNT1, KCNV1, SLC4A2, VWF, INSL6, RXFP4, KCNA4, IGFBP7, KCNA6, SLC26A11, RPS6KA2, STXBP4, PAK4, GLUD1, KCNE5, PAPPA, PRKCD, SLC25A5, KCNN4, KCNE2, IRS1, PTPN1, IGFBP1, SHC1, CEP19, TIAM1, MAP3K12, FBN1, ROS1, RAPGEF4, KCNV2, TRPV4, JUN, GYG1, TYRO3, PHIP, UCP2, SPCS3, PRKCQ, GPLD1, MAPK10, KCNF1, CAPN10, RHOQ, CRY2, FOXO1, BAD, EIF2AK3, INSL4
Column: 41598_2020_58845_MOESM2_ESM.xlsx-Insulin-glucose_related-USP20
Caption: Supplementary Dataset 1

Genes (165): CREB3L4, STAT3, MAPK1, OGA, PIK3R2, NFKB1, PLAGL1, PRKAA2, GSK3B, CACNA1D, SOCS2, NR5A2, PPP1R3A, KCNJ11, PDX1, HK1, PPARGC1B, NEUROG3, PPP1R3C, NR1H2, SLC27A1, AKT3, PKLR, PAX6, CPT1A, CACNA1G, PRKCB, GATA6, GATA4, CREB3, RPS6KB1, PIK3CD, HNF4A, RFX6, PIK3R5, PPP1CA, ONECUT1, PPP1R3E, IKBKB, MAPK8, PTPA, PRKCE, TNF, CRTC2, BLK, PKM, CEL, MTOR, PCK2, PPP1R3D, G6PC1, PRKAG2, RELA, PYGL, HNF4G, SLC27A2, PIK3R3, GFPT1, CREB5, HHEX, PPARGC1A, FOXA2, CPT1B, HK2, PTEN, CD36, RPS6KB2, SLC2A4, FOXA3, MLX, PRKAB1, WFS1, TNFRSF1A, PIK3CA, MAPK3, PPARA, MAFA, PTPN11, GFPT2, PPP1CC, ABCC8, FOXO1, PTPRF, MLXIPL, PRKCQ, HKDC1, GYS2, PYGM, PIK3R1, PPP1R3B, SLC2A1, MAPK10, GLIS3, IAPP, G6PC3, GYS1, AKT1, SOCS4, NR1H3, MNX1, CREB3L1, PRKCD, ZFP57, SLC2A2, ACACB, HNF1A, PRKCZ, PTPN1, BHLHA15, INSR, HES1, SLC27A4, SOCS1, PYGB, TRIB3, PCK1, KLF11, HNF1B, RPS6KA1, RPS6KA2, SREBF1, PRKAG1, CACNA1B, MAPK9, CACNA1C, CACNA1E, PAX4, SLC27A5, RPS6KA3, HK3, PTF1A, CACNA1A, NOS3, PDPK1, IER3IP1, IRS1, ADIPOQ, OGT, PRKAA1, PRKAG3, G6PC2, CREB1, SLC19A2, RPS6KA6, IRS4, MLXIP, PIK3CG, CREB3L3, FOXP3, EIF2AK3, IRS2, SOCS3, SLC27A6, NEUROD1, APPL1, CREB3L2, GCK, PIK3CB, PPP1CB, IL6, AKT2, NFKBIA, PRKAB2, SLC27A3, TBC1D4
Column: 41598_2020_58845_MOESM2_ESM.xlsx-Diabetes-INS
Caption: Supplementary Dataset 1

Genes (107): TRPC5, ABCC11, PDX1, VIP, IGF2, SCG5, PMM2, MPI, SLC2A2, KCNJ12, OTC, INSM2, HK1, GNAS, GAST, SLC37A3, HADH, INS, UCP2, CACNA1A, PDE4C, SLC16A1, KCNJ8, NOTCH2, HRAS, GHRL, MEA1, KMT2D, ALG3, LEP, ACACB, KMT2B, TBC1D4, PGM1, GLUD1, TRPV3, CSMD1, NRK, POMC, KCNJ10, ACAA2, UCN3, CDKAL1, HNF1A, CRHR2, GIP, STK11, KDM6A, FOXA2, SPTA1, CCN2, NSD1, RYR3, HNF4A, USH1C, CACNA1C, INSR, GCK, NR0B1, SST, MEN1, ADIPOQ, EDN1, SNAP23, GRP, ABCC9, SYP, ABCC5, KCNH6, AKT2, SLC8B1, SSTR1, HADHA, GCKR, CALCA, DGUOK, PC, ABCC12, CDKN1C, GLP1R, SLC25A15, PFKFB2, PIK3R3, ABCC2, ABCC1, GHRH, KCNJ11, IAPP, TRMT10A, APOB, CAMK2D, ABCC8, CHGA, ABCC6, ENO2, CACNA1D, GCG, SULF1, DBH, SEL1L, STX8, TLL1, PPY, CDX2, PNMT, NOS2, SCN8A
Column: 41598_2020_58845_MOESM2_ESM.xlsx-Hyperinsulinemic-ABCB6
Caption: Supplementary Dataset 1

Genes (220): GHRL, CTSB, CAMK2D, STYX, VIP, NNMT, SCG5, NIT1, CDKN3, GRP, ETV7, DDIT3, PLA2G6, ABCA1, SCT, FOXM1, ST3GAL4, KCNA5, SERPINA1, REG3A, CAT, PTH, SMPD2, ADCYAP1, PCSK1, SLC18A2, CDK4, PRKAR1A, CXCL12, RPS15, ABCG1, IL11, PBX1, PPA1, GNAS, SSTR5, SDHD, HNF1A, RET, EGFR, SPHK1, SSTR3, GAD2, SLC30A10, TGFB1, GIP, MEN1, PRKCA, MLH1, ELK1, GAL, KCNJ11, PDIA3, UCP1, INSM2, GH1, VAMP2, KCNJ6, SOD2, SLC2A1, IGF2, NME1, INSR, CALCA, XIAP, TDRP, PLCB3, KCNJ3, PC, MAPK1, TGFA, GPD2, TSPO, CFB, THRB, NEUROG3, ARNT, PRLR, GLP1R, NF1, NEUROD1, PDX1, GCG, GHSR, GAD1, STX1A, ADCY10, MYC, DNASE1, YY1, GOPC, TAT, NTS, GAST, CDKN2C, GIPR, SDHB, PDHX, PYGM, BRCA1, SMAD3, CASP1, KRT19, CACNA1D, PTPRT, RAB2A, EMC10, SYT1, AKT1, PTPRN2, MDK, GCK, CHGA, SST, SF1, PLCD1, WFS1, SSTR2, B3GAT1, CDKAL1, UCP2, CDC73, SLC30A8, UCP3, HNF4A, IL1R1, TPD52, INS, ESR2, CDKN1B, PTPRN, IAPP, P2RY6, EPCAM, LCN2, CACNA1B, IDE, TNF, KCNA3, ADM, GHRH, STAT5A, G6PC1, SCGN, FFAR1, PKLR, SLC16A1, CXADR, KCNMA1, RPN2, FURIN, IL1RAPL2, CST3, PRSS2, GSK3B, ABCC8, CRAT, CRTC2, KCNJ5, CDKN2B, JUND, MNX1, PIK3CG, PLCB1, CYCS, PAX4, SSTR1, NPY, LANCL2, IGF1, EGF, CDKN1A, SNAP25, TMEM147, EGR1, SCG2, ME2, TNKS, P2RY4, MADD, ERBB4, ATF2, PTPRU, SMAD4, LEPR, SSTR4, SLC2A2, GNAL, CHKB, GSR, PRKCB, KCNA4, ICA1, RAB3A, GHR, IL1A, KCNH2, IL9, DDC, OGT, CGB5, CACNA1E, PRL, CASR, PRKAA1, SNTB2, GPX1, GLUD1, PCSK2, KCNMB2, BTC, RB1, CPE, CEL, IL15, MAFA, FOS, IL1B, CR2, HSPA5
Column: 41598_2020_58845_MOESM2_ESM.xlsx-Insulinoma-INSM1
Caption: Supplementary Dataset 1

Genes (522): NDN, MYO5B, HBB, SLC30A8, TCF7L2, NR3C2, HACL2, DBT, GGT1, SCN5A, HADHA, CDON, CRIPT, NTS, SLC2A11, PKLR, GOT1, IGFBP6, CPT1A, MET, BCS1L, NDUFA13, WWOX, OPRM1, SLC22A5, ZBTB20, BAG3, RNF125, FCGR2A, PER1, JAK1, GIP, MT-ND3, NPS, LRP1, GGA2, NPY, GHDC, HMGCL, GCKR, AGL, FGFR1, GPR119, TF, MC4R, CISH, IRS2, ETFA, GGA1, FBP1, SIRT6, GPR83, NSD1, GYPB, SRSF3, MARK2, KLF15, ABCG1, RET, FCRL3, AIP, LEP, TWIST2, HMGCS2, SCG5, PDK2, FOCAD, PFKM, PROP1, PPP1R3A, GDNF, FOXA2, DNAJB9, SULT2A1, SLC52A1, MMD, GALT, LEPR, F2, SOD2, ACADSB, IL6, CACNA1C, NDUFA11, HK1, ADRA2A, NDUFA1, PIK3R1, TH, GAREM2, DERL2, GCSAM, GGA3, LRRC4C, CRAT, AFP, AGRP, TNF, PHKA1, PYGM, AVP, ICAM1, CDKAL1, MAX, FOS, AMY2A, NDUFS7, PIK3CA, EPHA5, CPE, SUCLG1, ADCYAP1, NOS2, PTPN1, MMUT, DDC, GJA1, GPC3, HRAS, CPT2, ATIC, SDHB, ERCC6, FGFR2, TXNIP, INHBA, UBR1, SPATA21, ALDOC, VIP, GIPR, GRP, GALK1, PHOX2A, GCK, SLC5A2, CYP27B1, PTEN, AIRE, GPR161, OGDH, PHKB, SLC2A1, STAR, ACACB, HLTF, FABP3, GPX1, HMGCR, SOX2, OTC, GLS2, SNRPN, PROKR2, AXIN1, MUL1, RNPC3, SLC2A2, TXNRD2, CRHR2, VHL, LIPC, GRIP1, H6PD, OXCT1, PAQR7, CTNNB1, GHR, LRPPRC, CYP2C8, TEAD2, CCK, PTF1A, GAL, TNKS, NDUFAF4, MT-ND2, EFHC2, IGFBP1, KDM6A, MAPK8IP2, MT-ND4, GPX5, KCNJ12, PPARG, ETFDH, SDHD, RICTOR, CASP3, CRHR1, TIRAP, TG, SFTPC, STX8, UQCC3, POLG, BRAF, PTPN11, ATP8A2, SLC16A1, MLX, G6PD, NEUROD1, ARX, MCCC2, ACAA2, PCCB, PANK1, ITPRID1, GYPC, EPM2A, MAPK8IP1, IGF1, ATP7A, PANK2, GNRH1, BRCA2, PCCA, WFS1, INPPL1, RAPGEF4, PRL, XRCC4, OTX2, FOXO1, CSH2, F3, XPA, DTD2, SUCO, PHKA2, FOXM1, DBH, LMNA, ENPP1, TSC2, COL1A1, HDAC3, HBA1, IGF2BP2, NDUFAF1, MC2R, PHKG2, GBP3, ACADS, CA5A, SOCS7, DPP4, GPX4, CFAP92, TWNK, SETD2, PTH, IGF1R, PKM, CALCA, DPP9, PITPNA, SLC3A1, MTOR, PIK3C2A, IGF2R, NDUFB3, MPV17, SOX3, KCNJ8, NDUFAF3, SMR3A, BCKDHA, AVPR1B, NOTCH3, KL, COASY, ETFB, PCSK2, MTHFR, ALDOA, LBR, BCKDHB, IGFBP3, NDUFV1, CEBPB, PRG4, GAD2, MCCC1, GHRHR, SLC37A4, PER3, DLD, SMARCB1, GHRH, PAX4, CA1, ACADVL, PPARGC1A, SCN4B, GCDH, POMC, PDGFRL, GLUD1, FGF21, KCNB1, HINT2, IAPP, NAB2, GPD2, TMEM127, LPL, NDUFS2, GK, PER2, UQCRC2, FGF23, HMGB1, PYGL, HNF4A, PCSK1, GHRL, CIITA, FLAD1, NDUFS4, ENTPD5, TRH, NGF, GOT2, SLC30A3, MLYCD, INS, MLN, ABCD1, PDX1, RRAGA, NUBPL, PREPL, APC, NNT, ACE, NR3C1, CISD2, MRAP, NEIL3, FAH, CHGA, FCGR2B, ETV6, SERPINA6, NFE2L2, ALPG, CSH1, CTLA4, APC2, AKT2, POGZ, TTC19, LHX3, TP53, GYPA, MT-ND1, PPP1R3F, PHIP, REN, DOLK, NDUFAF2, MEA1, GH1, GYS1, UCP2, HNF1B, AUH, RGS5, ACKR1, GYS2, PNMT, PDZD9, CR1, PCK1, ACSS1, FOXRED1, GHSR, ALB, MTNR1B, MGAT2, FABP4, CRH, DECR1, UQCRB, HESX1, ALPL, HMGA1, EIF2AK3, MBD5, PCK2, PPP2R5D, GAST, HELLS, SLC25A13, ALDOB, IL1A, NDUFB9, AVPR2, MARK3, PPP1R15B, NR0B1, PYY, TRMU, LHX4, IGFBP2, DMPK, PPARA, NDUFS3, HADH, GBE1, PDPK1, MPC1, CORT, AKT1, SLC37A3, SLC25A20, FBP2, HSD17B10, DGAT2, PRKAG2, DLL1, GNAS, MBOAT4, NDUFAF5, ABCC9, SERAC1, ACAD9, CD36, NTRK3, SREBF1, MTO1, NDUFS1, CDKN1C, ZDHHC23, ACADL, SMUG1, ST3GAL5, RETN, ACAT1, DNA2, CGA, ALPP, KCNH2, NDUFV2, STAT6, CRP, CPT1C, AQP7, KCNJ11, HAND2, KCNQ1, PTPN22, TMEM126B, TUFM, PPIG, PGM1, TLCD4, LRBA, PC, GCG, PYGB, NRK, TPTE, PPY, DNAH8, TAP1, ACADM, CHKB, DGUOK, ACAT2, GPR101, CYP11B1, GCGR, FOXA3, IL1B, HBA2, SLC16A7, HCRT, SLC17A6, CYP21A2, PPARD, FOXA1, GFM1, ABCC8, ADRB2, CYP2C9, TRAF3, NDUFS6, POU1F1, HNF1A, FFAR1, GPR142, IRS1, TRMT10A, VIPR1, CEBPA, CASP8, SIK3, SST, HADHB, GALE, DPP8, GLP1R, EIF4EBP1, CHRM3, MPI, G6PC1, TBX19, COG2, ADORA1, ALLC, SLC8B1, MEGF6, EIF2S1, SFTPB, IGF2, AKR1B1, PNPO, MEN1, KIF1B
Column: 41598_2020_58845_MOESM2_ESM.xlsx-Hypoglycemia-INSR
Caption: Supplementary Dataset 1

Genes (343): PSMC2, GALM, CREB3L3, PRKACB, AKT1, G6PC2, FFAR3, PSMC1, RPS6, CYP2E1, SRPRB, HOOK2, GOT2, PSMB4, PCMT1, HK2, MPC1, GNA12, PSMA2, ARPP19, ARNT, YWHAQ, CALM2, ACSS2, ALDH9A1, SLC22A5, HSPA1B, ALDOA, GOLT1A, DHCR24, PYDC1, FBP2, PKIA, CA5A, HSPA9, LDHAL6A, SIRT6, CS, USF1, ENO2, GID4, KCNA5, CCT5, PPP4R3A, SLC5A5, HOOK3, MAPK1, PRKCA, PGAM1, FOXA2, NR1H4, HK3, HIF1A, CEBPA, GPT, DLD, GCGR, PCK1, LPCAT1, ASS1, KAT2B, RPS3, PDHB, RPLP0, ALDOB, GNMT, UBC, HSD11B2, IL6, WDR26, HSD11B1, HNF4A, PDHX, HCFC1, NR1D1, SDS, HLA-B, SDHAF3, ALDH3A2, RMND5A, GOLT1B, NOD2, PSMA5, HLA-C, PCNX4, SST, GID8, C1QTNF12, BSG, PGM5, CLK2, PFKFB2, FAF2, DGAT2, SLC25A19, MPC2, RPL23, RANBP2, PFKM, PSMD6, HSPA1A, SLC37A4, RPL14, SLC16A8, ARMC8, SUOX, PIGQ, ADH5, PODXL, FAM3A, PGK1, KRT17, ALDH3B2, PPP2R1A, ADPGK, PFKP, PPP4R2, PKM, ALDOC, SLC2A1, CDKN3, SRC, OTC, FOXO6, TALDO1, NLN, WDR5, GNAI1, G6PC1, PGM2, PGK2, STAT5B, CRP, RPS15A, ACTB, ALDH2, PGP, PFKFB4, PGM1, ALDH3A1, EP300, PTPN2, ADH1B, PKLR, HGF, PROC, SETD2, HOOK1, SIRT1, PFKFB3, STK11, SCAMP3, ADH6, LDHD, ADH4, SLC26A1, NR2C2, FOXM1, SLC16A1, FOXO1, ADH1C, DLAT, HSPA5, PC, GCG, GCK, CRY2, GNAS, SLC2A3, PRKAA2, HK1, ALDH3B1, PPARA, SIK1, PDK2, SLC2A4, SESN2, ENO3, ATF2, GPD2, CALM3, ATF3, BAG6, BPGM, PDHA1, CRTC2, TP53, KCNA4, SLC16A7, ATP2A1, MCCC1, TCP1, TAC4, CYP21A2, SERPINA12, EGR1, LDHA, PRKACA, IL1B, TPI1, PGAM2, BMAL1, HSPA6, CNR1, NR3C1, HSPA8, CALM1, UBR5, PSMD2, MC2R, MST1, C1QBP, KLF10, INS, ENO1, ADIPOQ, HDAC1, AKR1A1, PDHA2, SLC2A2, ALDH1A3, ACSS1, C1QTNF3, PRKAA1, KAT2A, MAEA, MAGED1, PPP2CA, GOT1, GIGYF2, CCAR2, DDX21, FBXO3, ENO4, PFKFB1, PPP4C, MDH2, IRS4, CCT2, KIF2A, SELENOS, SQSTM1, SKP1, ALDH1B1, LDHAL6B, MTCL2, FBP1, PSMB7, IGF1, GPHN, SLC2A5, PSMD14, DDX3X, HSPA14, ATF4, FASN, RPL10L, CCT4, GPT2, ADH1A, ADH7, KHSRP, SLC25A1, GAPDHS, PRKACG, H6PD, PSMC5, PPP4R3B, PPP2CB, SLC16A3, PGAM4, PPARGC1A, CXCL12, APOA4, LEPR, HSPA1L, RPL4, ESRRG, MAGED2, NAMPT, SLC25A10, RPS3A, DNAJA1, NUP62, MDH1, MINPP1, PRKG1, HSPD1, PSMC4, ALDH7A1, HSPA2, TAT, GPD1, G6PC3, PER2, PPP2R5D, SUPT20H, NR0B2, HKDC1, PYGM, CRY1, SLC25A13, CPT1A, SCD, TPSAB1, ACADM, PIK3CA, GK, LDHC, GAPDH, SLC35B4, PCK2, SLC25A11, USP11, PPP2R1B, RBP4, TSC22D3, GNPDA1, UBE2H, ELOC, LDHB, NR1I2, SLC25A12, MAP4K2, SULT2B1, PSMD12, GPI, HLCS, PRKAB1, COP1, CREB1, IGF1R, CREBBP, SIRT2, SGK2, CYP7A1, TNF, OGT, PFKL, PSMB1, TCF7L2, MYLK2, LEP
Column: 41598_2020_58845_MOESM2_ESM.xlsx-Glycolysis_-_Gluconeogenesis-ABCB7
Caption: Supplementary Dataset 1

Genes (31): GAA, GBE1, GYS2, G6PC1, LDHA, PRKAG2, RBCK1, PRKAG3, GYG1, ALDOB, FBP1, EPM2A, PPP1R2, PYGL, PGM1, ENO3, LIPA, PHKA1, PYGM, PHKA2, LAMP2, AGL, SLC37A4, ALDOA, PHKG2, PGAM2, NHLRC1, PHKB, PGK1, PFKM, SLC2A2
Column: 41598_2020_58845_MOESM2_ESM.xlsx-GSD-GYS1
Caption: Supplementary Dataset 1

Genes (101): PAPSS2, ALG14, RFT1, CRPPA, RXYLT1, NUS1, DOLK, POMGNT2, GMPPB, GFPT1, EXT2, RPN2, CHSY1, B3GAT3, STT3A, ST3GAL5, FKTN, PMM2, SLC26A2, ALG2, PGAP3, CHST8, NGLY1, CHST3, PIGA, ALG3, DPM2, SRD5A3, B3GALT6, MPI, ALG8, POMK, PGAP2, PIGW, DPM1, TMEM165, MOGS, PGM3, SLC35C1, MPDU1, ALG13, DSE, PIGM, MAN1B1, XYLT1, COG2, PIGT, MAGT1, G6PC3, PIGL, CHST14, POMT2, GMPPA, EOGT, B4GALT1, B3GLCT, SLC35A3, DDOST, SSR4, ALG9, ATP6V0A2, SLC35A2, SLC35D1, ALG1, COG5, B4GALT7, MGAT2, ALG12, PIGO, B3GALNT2, COG1, DPAGT1, STT3B, ALG6, DPM3, PGM1, DHDDS, B4GALNT1, COG6, ALG11, TRIP11, SLC35A1, SEC23A, LFNG, GNE, PIGV, GALNT3, EXT1, POGLUT1, PIGN, COG4, TUSC3, COG8, SEC23B, ST3GAL3, COG7, POMGNT1, POFUT1, FKRP, CHST6, LARGE1
Column: 41598_2020_58845_MOESM2_ESM.xlsx-CDG-POMT1
Caption: Supplementary Dataset 1

Genes (291): PRKCA, GNAQ, IKBKB, PRKAR1A, CREB3L2, KCNMB4, TRIP10, MKNK2, MAPK10, CACNA1S, NRAS, PRKAB2, PHKA2, SOCS3, GYS1, ADCY6, RPS6KA2, ADIPOQ, CAMK2G, MAPK1, ATP1B2, PDX1, GRB2, ATF6B, MLX, PRKCG, GPR119, ADCY7, IRS1, KCNN2, ADCY3, MLST8, FBP2, CACNA1B, PPP1R3D, FLOT1, SORBS1, CACNA1C, CACNA1F, PRKACA, NEUROD1, CALML6, MAP2K1, INPP5K, G6PC1, CALM3, ATF4, PLCB3, FFAR1, SOS1, RRAGD, STK11, CRKL, GLP1R, CREB3L4, RRAGC, EIF4E2, CALML3, ADCY4, ATP1B4, SHC3, HRAS, HNF4G, AKT1S1, BAD, IGF1R, PRKCI, PTPRF, VEGFA, ADCY2, EIF4EBP1, MNX1, PPP1R3F, GCK, RPS6KB1, PRKAA1, MTOR, MAP2K2, RYR2, RAPGEF4, PDE3B, PKLR, MLXIPL, MAPK3, CREB3, SOCS2, RHEB, AKT2, HK3, BRAF, CAMK2B, PRKCZ, PHKA1, PIK3R1, CCND2, ARAF, RPS6, STRADA, GSK3A, ONECUT1, HNF4A, SOCS4, CREB3L1, PIK3CG, CAMK2A, KCNMB3, SHC1, PPARGC1A, PIK3CD, PTPRN, KCNN3, CBLB, GSK3B, MLXIP, SH2B2, ADCYAP1R1, CALML5, RPS6KA3, ADCY5, KCNMA1, HIF1A, PTEN, EIF4E, IAPP, KCNN1, ATP1A3, NR1H3, VAMP2, ATP1A4, G6PC3, PRKAR2B, SREBF1, ICA1, ATP1A2, RPS6KB2, PYGL, CACNA1D, PAX6, PLCB4, EIF4B, GYS2, PPARA, FOXA3, KCNMB1, G6PC2, CBLC, PDPK1, PPP1CC, MAPK9, RPTOR, CACNA1G, PTPRN2, PCK2, PAX4, PPP1R3E, TNF, ADCY8, ATF2, PIK3CA, ATP1A1, ITPR3, IRS2, AKT1, PYGM, CPE, NKX6-1, PCK1, RXRA, ADIPOR2, CACNA1A, NEUROG3, ATP1B1, TSC1, CAMK2D, KCNN4, FLOT2, KRAS, INS, ADCYAP1, GAD1, RAB3A, ADCY1, PRKAG3, GCG, ULK2, STX1A, HK2, PLCB1, ATP1B3, SHC4, RPS6KA6, CHRM3, PHKG2, PRKACB, DDIT4, ABCC8, KCNJ11, RAF1, PPP1CB, HSPD1, CBL, PPP1R3C, EIF4E1B, BHLHA15, HES1, LEPR, CREB1, PRKCE, RRAGA, MKNK1, PRKAG1, PHKB, PRKACG, EXOC7, RPS6KA1, SNAP25, IGF1, TSC2, AKT3, KCNMB2, GNAS, ADIPOR1, RRAGB, HNF1A, HK1, GNA11, KCNU1, FBP1, PLCB2, SOS2, HHEX, ELK1, PHKG1, CALM1, PIK3R5, CAB39L, IRS4, RFX6, INPPL1, PIK3R3, CCKAR, CREB5, ADCY9, ACACB, FOXA2, PRKAR2A, PRKCD, CREB3L3, PTPN1, RAPGEF1, GIP, MAFA, ULK3, PRKCB, FASN, SOCS1, CAB39, PRKAR1B, SLC2A4, PPP1CA, RHOQ, NR5A2, FXYD2, PIK3CB, NKX2-2, ULK1, GAD2, RICTOR, PRKAB1, CRK, CALM2, PRLR, PIK3R2, PKM, PRKAA2, LIPE, SHC2, HNF1B, FOXO1, PRKAG2, PPP1R3A, RIMS2, SLC2A2, PPP1R3B, PCLO, INSR, MAPK8, ACACA, CACNA1E, HKDC1, PYGB
Column: 41598_2020_58845_MOESM2_ESM.xlsx-Insulin_secretion_and_pathways-SLC2A1
Caption: Supplementary Dataset 1

Genes (954): PRODH2, ABCD1, ALDH18A1, NIPSNAP3A, RSAD1, SLC25A19, SLC25A12, NAGS, SDHAF3, OGDHL, ACADL, CYB5B, HSPD1, AKAP1, FDXR, POLRMT, UQCR11, MRPS9, ECH1, MRPL50, DIABLO, COMTD1, MPC2, MRPL57, MTARC2, SCP2, TTC19, IMMP2L, ATP5F1A, MTERF2, ADHFE1, DGUOK, COX5A, PDHX, RPS15A, OXNAD1, CTNS, SSBP1, MRPL12, SARDH, MCCC2, KYAT3, ACOT1, MRPL46, COQ6, ABAT, MRPS18A, MRPS18B, MRPL51, AARS2, DCAKD, SPRYD4, HIGD2A, PYCR1, SLC22A4, SHMT2, MRPL21, ACSL4, TIMM17A, LAP3, MCEE, TIMM10B, HINT2, COA8, FASTKD4, AIFM2, SLC25A11, PDK4, SLC25A40, GLRX, BOLA3, CHCHD10, CPS1, GSR, VAMP1, ATP5F1B, SLC25A14, TMEM126B, ADCK1, PMPCB, MRPL2, NDUFB6, CHCHD2, MRPL42, MTCP1, MT-CYB, FDPS, MRM2, SFXN3, ATPAF2, FAHD1, ALDH1B1, MTFR2, PDHA2, PUS1, SDHC, NDUFA10, ACAA2, NDUFA7, TYMP, SOD1, ACSL5, OXA1L, PRDX3, PHYHIPL, ATP5PO, NDUFB3, PTCD3, NME6, SOD2, HADHA, SLC25A1, VDAC2, MMAB, BCL2L13, MRPL54, CHCHD1, RHOT2, SLC25A43, RAB32, CMPK2, TRMU, MUL1, CPT1A, ELN, ISCA2, PTS, MPV17, COX7A1, MRPS10, MPC1, STAR, MT-CO1, QDPR, MICU2, CTPS2, LARS2, ACADM, COQ9, MMUT, GLS, MRPS26, MRPL34, GLS2, L2HGDH, SLC25A3, MRPS14, NDUFAF2, TOMM20, ACAD8, YME1L1, HMGCS2, AK2, COX4I1, MTRF1L, KYNU, GHITM, MT-CO2, NDUFA1, MICU3, NDUFA12, DLST, C1QBP, BDH1, CYP11B2, MTFMT, ABCB10, TOP1MT, FTH1, ABHD10, AURKAIP1, GPAM, SLC30A6, NLN, HSCB, CCDC90B, MT-ND2, PARK7, BLOC1S1, PTCD2, MPV17L, NIT1, SLC25A20, CKMT2, NIPSNAP2, MRPL43, ATP5PF, HK3, TXN, DUS2, GSTK1, COX7B, NRDC, SLC25A27, VDAC1, SLC25A34, ELAC2, NDUFAF5, BCKDK, COQ2, BBOX1, SLC25A33, PPOX, PCCB, UNG, ABCD3, RAB1B, TRAP1, PDK1, MTHFD1L, NDUFS2, IDH3B, CERK, ATP5MF, MT-ND4, GALC, WARS2, FASN, NDUFAF3, MSTO1, PRDX1, ASAH2, ISCU, ACOX3, PXMP2, ACO1, MRPL41, NDUFA13, IREB2, ABCD2, COX6A1, TFB2M, MIPEP, GPD2, OTC, MRPS2, IDE, CYP24A1, NME4, DHX29, PPTC7, PPM1B, MRPL32, PLA2G15, ABHD11, MCAT, MAOA, SIRT3, EHHADH, CAMKMT, SFXN4, AGXT2, MRPS33, PET100, ECHS1, DLD, MRPL9, ALDH2, ATP5F1D, MTG1, ALDH5A1, UCP1, NFXL1, GFM2, MRPS12, ECHDC3, MRPL38, DMGDH, DLAT, RRM2B, PEX11B, NDUFB11, LDHD, TFAM, RPS14, LYRM1, ENDOG, PAM16, PCBD2, AGPS, CHCHD7, BPHL, DNM1L, MRPL10, SIRT5, CYP27A1, ACACB, MRPS25, NDUFC2, FSIP2, MTCH2, ODAD2, PDHA1, TARS2, NDUFA6, RAB11FIP5, COX7C, RNASEH1, UQCRQ, MTPAP, ATP5MK, CROT, SNPH, ACADS, MRPL3, TMEM143, ATP10D, CSHL1, NDUFB9, DNA2, NDUFB8, SCO1, NDUFB5, MT-CO3, MRPS27, MTCH1, TATDN3, HARS2, CRLS1, TOMM40L, RARS2, ISCA1, COXFA4, EEFSEC, COX7A2, TOMM20L, OXCT1, GRSF1, PLPBP, SCCPDH, HSPA9, MRPS7, ACOT2, HSD3B1, UQCRC1, GTPBP10, SLC25A10, NDUFA2, COMT, MTIF3, MPV17L2, NME3, TRMT10C, ALDH7A1, TFB1M, CCDC51, TAP1, NDUFA5, COX8A, CPT1C, IMMP1L, ALKBH7, TMEM11, ATIC, FTMT, BCL2, CMC2, SLC25A13, PRDX6, HSDL2, AFG1L, PARS2, TXN2, RHOT1, DNAJC15, ETFDH, BAD, SLC25A46, PTPMT1, EMC2, DHRS1, NDUFS3, GCSH, MTERF4, TCAIM, MPST, ALDH3A2, MTHFD2, DACT2, PCK2, UQCRFS1, STOML2, AGR2, MT-ATP6, TIMM22, TIMM9, ETFRF1, MRPS28, NDUFS7, PRSS35, PTGR2, MDH1, HIGD1A, IBA57, MDH2, NT5C, MTX1, ATP5F1C, SLC25A41, GLUD1, COX14, TXNRD2, SLC25A36, AK3, POLDIP2, COX5B, ME2, SFXN5, OGG1, MRPS31, MRPS11, HSD17B4, SHMT1, CPT2, DUSP26, HK2, NFU1, AFG3L2, HSPB7, ATP5PD, MRPS23, COX6B1, TIMM23, NAXE, MTUS1, ALDH9A1, SLC25A4, GCDH, MRS2, FPGS, ABCA9, MFN1, MICU1, RDH14, ACADSB, MRPL33, MRPL58, IVD, ACAD11, MCU, SLC25A39, RTN4IP1, COX10, AASS, NUDT19, OPA1, MOBP, GLYAT, YARS2, ADCK5, MLYCD, VAMP8, FASTK, ECSIT, MARS2, REXO2, CLPX, RPUSD4, TOMM6, HSD17B10, SDHB, TOMM40, MAT2B, CRY1, TOMM34, MRPL55, TACO1, NDUFB4, MRPL28, MSRA, SLC25A24, COX11, PAK5, CLPP, MRPL18, MTX2, MRPL49, MMACHC, AGPAT5, NME1, SECISBP2, IDH3G, SERAC1, TRIT1, HK1, QRSL1, COQ10B, NDUFB10, KGD4, RAB4B, MRPL15, NDUFC1, PISD, FLNB, PACRG, TEFM, CHCHD3, MRPS21, DBT, SLC25A42, TSFM, TIMM21, MCCC1, RAB24, CHAT, COQ4, GATB, MRPL23, LDHB, DNAJC19, DECR1, PDSS1, TOMM70, ATP5PB, TST, GPX4, SUCLG2, OSGEPL1, NDUFA8, EARS2, ARMC1, THG1L, LYRM2, COX6C, MTIF2, DCAF5, ALAS2, BCAT2, OAT, MRPL27, COQ3, AIFM3, ME3, SUOX, TUFM, MRPS5, PMPCA, KIF1B, RAB11A, GLDC, ALAS1, HDHD5, NUDT8, RCC1L, CTU1, NNT, MAOB, AS3MT, MRPL1, TIMMDC1, MRPL11, TAMM41, FKBP8, COQ7, SDHA, MRPL52, CYB5R1, AGXT, GFER, MRPL22, MRPL20, CRAT, GCAT, SUCLG1, SPG7, MAVS, GTPBP8, PCCA, TIMM10, RARS1, MECR, OCIAD1, KRT5, THEM4, LDHAL6B, COX17, ACAT2, MRM1, NDUFS5, MIX23, SDHD, MRPL39, CISD1, LDHA, NIF3L1, MTFP1, SLC25A31, EFHD1, PPA2, FOXRED1, PPM1K, MICOS10, ABCB6, SLC25A51, CCT7, FAHD2A, MTFR1, BCS1L, AIFM1, MSRB2, MRPS6, UQCRH, ACSS1, COX8C, NDUFB7, SDSL, COQ8B, RIDA, MRPL35, TOMM7, BAX, TSPO, TMEM126A, DHRS4, CYC1, RAB35, COQ8A, EXOG, GUF1, AMACR, CYP27B1, MRRF, AKAP10, MT-ND4L, ATP5ME, COX7A2L, FIS1, TRNT1, MRPS15, LETM1, TRMT5, ALDH1L1, GK2, FMC1, SLC16A1, IDI1, PARL, NEU4, PDSS2, TCIRG1, CYBA, SLC25A18, CBX1, BOLA1, RMND1, OPA3, LACTB, LYRM4, ATP5MC1, RPL35A, THEM5, GLRX2, HSDL1, UCP3, CPOX, MT-ATP8, RDH13, DNAJC11, CLYBL, RAB11B, PNPT1, ACSL1, COX18, SAMM50, CHDH, SPR, FASTKD2, MRPL19, MIEF2, POLG, ATAD3A, UQCRB, SLC25A5, PTRH2, ACSM3, GPD1, TOMM22, SLC25A30, IMMT, COX15, NT5C3A, MRPL53, MTARC1, NCOA4, COX4I2, PHB2, PINK1, HSPE1, MRPL16, PSTK, GTPBP3, SLC25A21, DMAC2L, VDAC3, VARS2, NUDT2, IQCE, MRPL13, ADCK2, SLC25A22, SLC25A25, UQCC2, NARS2, TRIAP1, MALSU1, PHYKPL, PITRM1, TIMM13, CPT1B, LYRM7, MRPS22, OGDH, TSHZ3, NDUFS4, SUCLA2, MTHFS, MRPL47, HMGCL, LIAS, ANKRD26, NIPSNAP1, CYBB, DHTKD1, COX6B2, ETHE1, DRG2, SDHAF1, DNAJA3, NDUFA3, MTHFD1, LRPPRC, BCKDHA, NME2, SARS2, KARS1, MRPL30, TIMM50, COA5, ABCF2, LONP1, MUTYH, TMEM70, BCAT1, NDUFA9, ACOT9, ATAD1, NTHL1, DNAJC30, PRODH, SQOR, MRPL4, XPNPEP3, MRPS17, ACAD10, AGMAT, AUH, NDUFAB1, CMC1, CYP11B1, LAMTOR5, NDUFA11, NDUFV1, MT-ND3, HEMK1, MIEF1, MYL10, TMEM65, COX20, GATM, MTERF3, SLC25A28, PDP1, ACYP2, BID, SLC25A32, MRPS35, ACADVL, PTGES2, DARS2, MTERF1, DNAJC4, DDX28, PRDX5, UCP2, ETFA, TWNK, COQ10A, MRPS34, NDUFAF1, ARG2, NDUFS6, METTL17, PHB1, PIGY, ADSL, HSD17B8, MRPL48, PANK2, BAK1, PTGR3, DUT, ACACA, GPX1, MFF, SLC25A23, GNG5, ATP5MC2, PGS1, ABCC12, MGME1, SLC25A15, ACAT1, PDK3, RFK, NFS1, MRPL36, MRPL17, ABCB8, NUBPL, AGK, TK2, TIMM8B, UQCRC2, ALDH6A1, MRPL14, OXSM, TIMM17B, GPT2, IDH1, NDUFAF4, MRPS16, CYB5R2, NDUFS1, FDX1, RILP, IDH3A, TDRKH, SFXN1, ACSM1, ATP5F1E, ECI1, MRPL45, MRPL44, ACLY, HDDC2, SLC25A2, NARS1, ACP6, GFM1, HCCS, NUDT13, ALDH4A1, PTRH1, GPAT2, OXR1, UQCC3, MT-ND6, PNKD, TMEM160, MRPS18C, PDHB, RHOA, HTRA2, APEX2, RAB3D, PPIF, GOT2, SLC25A16, MRPL37, ATP5MC3, HADHB, MT-ND1, CS, IDH2, PREPL, TIMM44, NDUFB2, MRM3, CLIC4, RPL10A, TXNRD1, ALDH1L2, TOMM5, NT5M, MT-ND5, SUPV3L1, FBXL4, ATPAF1, GRPEL2, PHYH, CLPB, IARS2, DAP3, SLC25A29, COX6A2, HAGH, SLC3A1, FECH, MRPS24, POLG2, GLRX5, GRPEL1, FARS2, GADD45GIP1, MTO1, MRPL40, NDUFS8, HIBCH, PRDX2, MTRF1, SLC25A37, SFXN2, LETMD1, COQ5, ACO2, PDK2, NADK2, ATP5MG, TMEM14C, MCUR1, CYP11A1, ECI2, HIBADH, MRPL24, SLC25A26, ACOT13, CHCHD4, NDUFV2, SLC25A44, CBR4, CYCS, OMA1, MTFR1L, ACAD9, TMEM243, BCKDHB, SLC22A5, GMPPB, SURF1, HADH, MTG2, FXN, MFN2, ETFB, RAB8B, MRPS30, DHODH, DDAH1, UXS1, ATP5IF1, SPTLC2, LACTB2, SLC25A35, MSS51
Column: 41598_2020_58845_MOESM2_ESM.xlsx-Mitogene-AADAT
Caption: Supplementary Dataset 1

Paper: PMC7005888 (part 1 of 2)
